Paper: PMC11284609
Gene lists read by software from the paper's tables and supplementary files (Rummagene). Names were converted to human gene symbols, whatever the organism studied; row order is not kept.

Column: fimmu-15-1386590.nxml-Table_1-Upregulated_gene_name
Genes (11): FTL HSP90B1 CCNF NUF2 DEPP1 SELENOK E2F2 S100A9 CRELD2 CDCA8 SERPINB1

Column: Table_3.xlsx-Vaccine_vs_Control-Unnamed_2
Genes (35): ZNF81 ACADL PMCH AGTR2 FUT9 IKZF1 B4GALT5 AGTPBP1 ZFX ATP7A ADAM2 ATOH7 CCNI FNDC3A VPS39 ACACA RELCH TRIQK EFCAB3 LEMD3 CA1 IFNGR2 LAMA2 ALG6 DLG2 GADL1 RAB8B IDH3A SLAMF1 ADARB2 TAF2 LHFPL1 SEC22B YAP1 CNTLN

Column: Table_3.xlsx-Vaccine_vs_Adjuvant-Unnamed_2
Genes (65): ILDR2 EIF4B RELN ARID5B ACADL RAB8B AGTPBP1 KCNK9 SHH PPP2R5C TAF2 MCOLN1 HSPBAP1 PMCH LAMA4 MRPL3 PPP3R1 ATP7A ZNF81 LAP3 PIK3AP1 FNDC3A SMARCA4 IDH3A TRIM21 IMPA1 ADAM2 CIZ1 RFX8 SCLY NECTIN1 ZFYVE16 ANKRD17 HPCAL1 GNAI1 MYRIP CA1 EGFL7 FBXL14 ATOH7 LYPLAL1 ZMYM2 ABI1 PLCXD3 NELL2 KCNN3 STC2 WWOX GADL1 IQCM B4GALT5 YAP1 NTSR2 SEC22B TTL CSNK1G1 AGTR2 EFCAB3 CNTLN BRAP TMED9 DLG1 ALG6 ADARB2 FUT9
